Paper: PMC3151313
Gene lists read by software from the paper's tables and supplementary files (Rummagene). Names were converted to human gene symbols, whatever the organism studied; row order is not kept.

Column: v1.xml-Table_1-Long_QTsubtype
Genes (11): KCNJ2 AKAP9 KCNH2 SCN4B ANK2 CACNA1C KCNQ1 KCNE2 CAV3 SNTA1 SCN5A

Column: v1.xml-Table_1-Genes
Genes (12): CACNA1C KCNE1 KCNQ1 SCN4B ANK2 SCN5A KCNE2 AKAP9 KCNJ2 KCNH2 SNTA1 CAV3
